Paper: PMC10203306
Source: Rummagene, which extracts columns of genes from supplementary tables. Genes are given as human symbols even where the study used another organism, and not in the table's order.

Column: 42003_2023_Article_4926.nxml--Gene
Caption: In all, **1**  Primer sequences for mRNA qPCRTMEM119CX3CR1CD45GFAPAQP4OLIG2SOX10CLDN5ESAMSYT1NEFLMCM5CCNFCFL1SERPINE1PADI2
Genes (16): ESAM SERPINE1 NEFL CCNF OLIG2 MCM5 TMEM119 CFL1 PTPRC SYT1 SOX10 CLDN5 AQP4 CX3CR1 GFAP PADI2
